Paper: PMC5620156
Gene lists read by software from the paper's tables and supplementary files (Rummagene). Names were converted to human gene symbols, whatever the organism studied; row order is not kept.

Column: oncotarget-08-67056-s002.docx-0-DESCRIPTION
Caption: of 13 (FDR≤0.1) and/or 78 (FDR≤0.2) MEOX2 gene target promoters (Figure 2A; listed in **Supplementary Table I**)
Genes (75): ARRDC4 WWP1 SORBS2 PRKRA ZNF135 ABL2 MMP24 DACT1 WASL ZFHX3 CREM TLX3 PELO MDGA1 TTC3 ALDH1A2 FZD1 FBXO33 EN2 BTBD3 PRDM13 MAN1A1 OGFR FHL1 RGS3 NKX2-5 DYRK1A ZEB1 FYN CCM2 PDE4B DTNA NECTIN3 SATB1 MACIR SEC24B DMD WASF3 CEP170 SPTBN1 WDFY3 SDCCAG8 HRH1 KIF2A NOAZFP SPIDR NBEA GAB2 RUFY3 EHBP1 TANC1 DAZ3 FOXP1 ZNF664 LIF MAGIX FOXK1 F3 INTS6 CIZ1 NKX3-2 PRKG1 FSTL1 PPP1R3F OSER1 ANKRD50 AP1S2 TBX20 YTHDF1 PORCN ERBIN ANKRD53 ITGA1 MTG2 ACSL3
